Paper: PMC5785860 (part 2 of 4)
Gene lists read by software from the paper's tables and supplementary files (Rummagene). Names were converted to human gene symbols, whatever the organism studied; row order is not kept.

Column: 12014_2018_9180_MOESM2_ESM.xlsx-Davoli_TSGs_OGs-Davoli_SupplTable_S7B_Oncogenes_OG_Manual_Top1000
Genes (997): ABCB1 ABCC9 ABI1 ABTB3 ACADS ACBD3 ACSBG2 ACSM2B ACTR6 ADAMTS16 ADAMTS19 ADGRB1 ADGRB3 ADGRL2 ADGRL3 ADRA1B AFF2 AHCYL2 AHR AICDA AK8 AKT1 ALDH1L2 ALDH8A1 ALK AMPD1 ANAPC1 ANGPTL5 ANKDD1A ANO1 ANO4 ANXA6 AP1G2 APPL2 AQP2 AR ARF4 ARHGAP12 ARHGAP29 ARHGEF33 ARL15 ARVCF ASAP1 ASB11 ASB2 ASB5 ASCC3 ASH1L ASTN1 ATAD1 ATG16L1 ATP12A ATP1A2 ATP1A4 ATP4A ATP5F1B ATP6V0A4 ATP9A ATP9B ATPSCKMT ATRNL1 ATXN2 AVL9 AVPR1B B3GALNT1 B3GALT2 BAMBI BATF3 BAZ2B BCL2 BCL2L11 BCL7A BCLAF1 BEND5 BHLHE23 BIRC6 BLZF1 BMERB1 BMP5 BNC2 BORCS8-MEF2B BRAF BRSK1 BRWD3 BTAF1 BTN3A2 BZW2 C8orf33 CACHD1 CACNA1D CACNA1E CACNA1H CACNB2 CACNG3 CADPS CAMK1 CAPN2 CAPN3 CAPN5 CAPRIN2 CAPSL CARM1 CAST CATSPERB CBLL1 CBLN4 CCAR2 CCDC171 CCDC60 CCDC92 CCND3 CCNJ CCT2 CD163 CD1A CD226 CD5L CD84 CDC7 CDC73 CDCA4 CDCA7L CDH10 CDH11 CDH12 CDH2 CDH4 CDH7 CDKL3 CEACAM3 CEACAM5 CEP128 CEP135 CERS3 CFAP20 CFAP36 CHCHD4 CHD4 CHD9 CHERP CHRD CHRNA4 CHRNB2 CHST11 CIZ1 CKMT1A CLCN1 CLDN10 CLEC18C CLEC4C CLEC4M CLYBL CMAS CNBD1 CNOT1 CNPY1 CNTN5 CNTN6 COL11A1 COL12A1 COL14A1 COL1A2 COL21A1 COL22A1 COL3A1 COL4A1 COL5A1 COL5A2 COL9A1 COMMD4 COPB1 CORO2B CPA6 CPB1 CPLX3 CPLX4 CPS1 CPSF6 CPXM2 CRIM1 CRISPLD1 CSMD1 CSMD3 CSNK1E CSNK1G1 CTNNB1 CUL1 CUL3 CXCL5 CXXC5 DAAM1 DAO DCC DCHS1 DCLK1 DCN DCT DCX DEFB114 DENND3 DENND4C DGKI DHCR7 DHTKD1 DHX36 DIAPH2 DICER1 DIRAS2 DKK2 DLG2 DMXL2 DNAH8 DNAJB5 DNAJC24 DOK5 DOK6 DPYD DPYS DRC4 DRP2 DSPP DTX1 DUSP14 DYNC1I1 DYNC1LI2 DYRK1A DYRK2 E2F1 EBPL EEF1B2 EFNA4 EGFR EID3 EIF1AX EIF2S2 EIF4ENIF1 ELMO1 EML3 ENAH ENOX1 ENOX2 EPHA3 EPHA4 EPHA5 EPHA6 EPHA7 EPHB1 EPX ERAS ERBB2 ERBB3 ERBB4 ERC2 ERCC3 ERO1B ETV1 ETV6 EXOC1 EXOC3L2 EYA2 EYA4 EZH2 FAM180A FAM184A FAM8A1 FAT4 FBLN2 FBN2 FBXO22 FBXW11 FGB FGD6 FGFR2 FGFR3 FHL3 FLRT2 FLT3 FMNL3 FN1 FNBP1L FOXE3 FOXK1 FRMD7 FUBP3 FUT3 FZD6 G3BP2 GABRA1 GABRA2 GABRA3 GABRA4 GABRA5 GABRA6 GABRB1 GABRG1 GABRG2 GABRR2 GALNT17 GALNT7 GATA2 GBP5 GDF11 GEN1 GFER GFI1B GGA2 GGTLC1 GH2 GJA1 GJB3 GJC3 GK2 GLRA2 GLRA3 GNA13 GNA15 GNAS GNG2 GNG3 GNG4 GOT2 GPATCH2 GPC6 GPM6A GPR107 GPR141 GRIA2 GRIA3 GRID1 GRID2 GRIK3 GRK3 GRM1 GRM5 GRXCR1 GRXCR2 GSTO2 GTF2E1 GTF2I GTPBP1 H2AC1 H2BC18 H3C2 HARS2 HAUS6 HBEGF HBS1L HCRTR2 HDAC3 HDIP1 HECTD1 HECW2 HESX1 HGF HHIP HK2 HLA-DRA HLCS HLF HMBOX1 HMCN1 HOOK3 HPCAL4 HPRT1 HPS3 HPSE2 HRAS HS3ST2 HS3ST5 HS3ST6 HTR1E HTR3B HTRA3 IDH1 IDH2 IFITM1 IFNA10 IFT172 IGF2BP1 IGSF1 IHO1 IKZF5 IL17B IL21 IL36G IL5RA INHBA INPP4A INPP4B INTS7 IQCF2 IREB2 IRF2 ITFG2 ITIH5 ITK ITM2C JAKMIP2 JAM2 JUN KALRN KAT2B KAT8 KCMF1 KCNA10 KCND3 KCNIP2 KCNJ5 KCNMB2 KCNMB4 KCNN2 KCNQ2 KCNQ5 KCNS2 KCNV1 KCTD11 KCTD16 KIF16B KIF1B KIF20B KIF23 KIF25 KIF5A KIRREL1 KIT KLF4 KLHL14 KLHL17 KLHL4 KLHL5 KLK2 KLK6 KLK8 KMT5B KPNA1 KPNA4 KRAS KRT13 KRT15 KRT84 KRTAP1-3 KRTAP12-4 KRTAP19-1 KRTAP20-2 KRTAP4-11 KRTAP4-5 KRTAP4-7 KRTAP5-5 LACTB LAT2 LCE2D LCN2 LCP1 LCTL LELP1 LGALS3BP LHCGR LHFPL1 LIN9 LINGO2 LMBRD2 LNX2 LPA LPAR1 LPAR4 LRBA LRCH1 LRCH2 LRP12 LRP2 LRP6 LSM11 LUM LY6D LY96 LZTR1 MAGI2 MANSC1 MAP2K1 MAP2K7 MAP4K4 MAPK1 MAPK8 MAPK8IP2 MARCHF11 MARCO MARK3 MAX MB21D2 MBOAT2 MCM7 MCUR1 MDGA1 MDGA2 MECOM MED12 MEF2B MEF2C METTL14 METTL3 MFAP5 MFF MFGE8 MGAT4C MGAT5 MGST1 MIB1 MICU3 MIPEP MLANA MLEC MLLT11 MMAA MME MMP10 MR1 MRPL32 MRPL49 MRS2 MS4A8 MSH3 MT1G MTOR MUC20 MYC MYCN MYD88 MYEF2 MYF5 MYF6 MYH10 MYH2 MYH6 MYO1D MYO1E MYO3A MYOT NAALADL2 NALCN NAPSA NAV3 NBPF1 NBPF10 NBPF9 NCAPH2 NCF1 NDFIP1 NDUFA8 NDUFA9 NDUFS5 NEDD9 NELL1 NELL2 NENF NETO1 NFASC NFE2L2 NFIA NICN1 NIPA2 NIPSNAP2 NMD3 NNMT NOL4 NR4A2 NRAP NRAS NRF1 NRG3 NRP2 NSFL1C NSG2 NSMCE1 NT5C3A NTN4 NTNG1 NUBP2 NUDT1 NUDT15 NUF2 NUFIP1 NUTM2F OARD1 ODF4 OLFM3 ONECUT1 OOEP OPRM1 OR2K2 OR4M2 OR52W1 OR5AC2 OR5I1 OR5M3 OR9A2 OSBPL6 OSTN OTUD7A OVOL2 OXCT2 OXR1 P2RY8 PALM2AKAP2 PAN3 PANK3 PAPSS1 PAX1 PAX3 PCBP1 PCBP4 PCCA PCDH18 PCDH19 PCMTD1 PCNX1 PDE10A PDE1B PDE3B PDE4C PDE7B PDGFRA PDHA1 PDHA2 PDYN PER1 PGAP2 PGM5 PGS1 PHF20L1 PHIP PI3 PIK3CA PIK3CB PIK3R3 PIK3R5 PLAAT1 PLCG1 PLCH2 PLCL1 PLK2 PLN PLXNA2 PLXNA4 PNOC POGZ POLDIP3 POLE POLE2 POLM POLR2A POLR2B POLR2C POSTN POTEG POU4F2 POU4F3 PPFIA2 PPM1E PPP1R12B PPP1R9A PPP2CB PPP2R1A PPP2R3B PPP2R5C PPP6C PPT1 PPT2 PRAMEF11 PREX2 PRKAG3 PRKCI PRPF8 PRPH2 PRRX1 PRSS35 PSMA3 PSMA7 PSMC3IP PSMC4 PSMC5 PSMD6 PSPH PTER PTN PTPDC1 PTPN11 PTPN3 PTPRA PTPRF PTPRM PTPRU PUM2 PURB QTRT2 RAB13 RAB29 RAB3GAP1 RAB3IP RAC1 RAF1 RALYL RAP1B RASGRF2 RASGRP3 RBBP7 RBL2 RBM15B RBM39 RBM42 RBPJL RCC1 RCOR2 RECQL REG1A RELN REXO2 RGPD3 RGS22 RGS7 RHBDL3 RHOA RIC8B RIDA RIMS1 RIMS2 RIMS3 RIT1 RNF141 RNF148 RNF2 RNF220 RNF5 ROBO2 RPIA RPL39 RRAD RRAS2 RSPO2 RSRC1 RSRC2 RTP1 RUNX1T1 RYR2 S100A8 SAMD14 SAMSN1 SAP30 SATB2 SAXO2 SBNO1 SCAF8 SCCPDH SCN10A SCN3A SCN5A SCUBE3 SDHA SDK1 SEC63 SECISBP2L SEL1L SELP SEMA3A SEMG2 SEPTIN14 SETD4 SETDB1 SEZ6L SF1 SF3B1 SFMBT2 SFRP4 SGCG SGSM1 SH3BGRL2 SH3GL3 SH3GLB2 SHANK1 SHB SHPRH SIAH2 SIPA1L1 SIX6 SKAP2 SLAMF1 SLBP SLC12A2 SLC25A13 SLC26A3 SLC30A9 SLC35G3 SLC49A4 SLC4A4 SLC5A8 SLC8A1 SLC9A9 SMAP1 SMARCA2 SMC1A SMC4 SMG8 SMO SMOC2 SNAP25 SNAP91 SNTG1 SOCS2 SOCS5 SORCS1 SORD SOS1 SOX17 SOX5 SOX6 SPACA3 SPARC SPATA17 SPATS2 SPDYE5 SPO11 SPOP SPPL3 SPTA1 SRC SRL SRP19 SRP72 ST6GAL2 STAC STAG1 STAT3 STIL STK16 STK32B STOML2 STRIP2 STX3 STXBP1 STXBP5 STXBP5L STXBP6 SULT1C4 SUPT16H SYNPO2L SYPL2 TAF1 TAF1L TAF4 TBC1D3 TBR1 TBX15 TBX18 TCAF2 TCEA2 TCF7 TCHP TECTB TEK TEKTL1 TENM4 TENT5C TENT5D TES TGFA THRA TINAG TJP2 TKTL2 TLL1 TLL2 TLR9 TM2D3 TMEM106A TMEM11 TMEM117 TMEM151B TMEM267 TMEM38A TMPRSS4 TMTC2 TMTC3 TNFRSF10C TNFRSF19 TNFSF12 TNNI3K TNRC6A TOGARAM1 TOR1A TOX TPK1 TPST2 TRA2B TRIM23 TRIM41 TRIM48 TRIM67 TRIO TRIP13 TRPC4 TRPC5 TRPC6 TRPM7 TRPS1 TRPV5 TSC22D2 TUBA1B TUBB8 TUSC3 TWF2 TXNL1 TXNRD1 U2AF1 UBE2QL1 UBL3 UBQLN2 UBR5 UGP2 UGT8 UPF2 USP25 USP32 UTP4 UVRAG VANGL2 VAV1 VIM VPS50 WBP4 WDR17 WDR7 WIPF1 WIPI1 WNT11 XKR6 XPOT XPR1 XYLT1 YIPF4 ZBTB24 ZBTB37 ZBTB7A ZBTB7C ZEB1 ZFHX4 ZFP14 ZFP2 ZFR ZIM3 ZKSCAN7 ZMPSTE24 ZMYM5 ZNF101 ZNF117 ZNF136 ZNF146 ZNF160 ZNF180 ZNF181 ZNF208 ZNF263 ZNF266 ZNF302 ZNF32 ZNF326 ZNF333 ZNF367 ZNF442 ZNF454 ZNF471 ZNF479 ZNF485 ZNF488 ZNF521 ZNF528 ZNF559 ZNF561 ZNF563 ZNF583 ZNF600 ZNF665 ZNF676 ZNF678 ZNF697 ZNF732 ZNF76 ZNF763 ZNF774 ZNF780A ZNF799 ZNF823 ZNF836 ZNF844 ZNF845 ZNF878 ZNF91 ZNRF2 ZPBP

Column: 12014_2018_9180_MOESM2_ESM.xlsx-Davoli_TSGs_OGs-All_Davoli_Cancer_Genes_Manual_Top1000s
Genes (1875): AADACL3 AAMP ABCA10 ABCA5 ABCB1 ABCB6 ABCC9 ABHD16A ABI1 ABL2 ABRAXAS1 ABTB3 ACADS ACADVL ACBD3 ACBD4 ACIN1 ACOT4 ACSBG2 ACSM2B ACSM3 ACSS3 ACTR6 ACVR1B ACVR2A ACY1 ADAM23 ADAM33 ADAMTS16 ADAMTS19 ADAMTS20 ADGRB1 ADGRB3 ADGRL2 ADGRL3 ADNP ADNP2 ADPGK ADRA1B AFDN AFF2 AFF4 AHCYL2 AHR AICDA AJUBA AK8 AKIP1 AKR1C2 AKT1 ALB ALDH1L2 ALDH8A1 ALDOB ALK ALPL AMBRA1 AMER1 AMOT AMOTL1 AMPD1 AMY2A ANAPC1 ANAPC4 ANGPTL5 ANKDD1A ANKIB1 ANKRD12 ANKRD44 ANKRD46 ANO1 ANO3 ANO4 ANXA6 ANXA7 AOAH AP1G2 AP4E1 AP4M1 APC APEX1 API5 APPBP2 APPL2 AQP2 AR ARAF ARAP2 ARAP3 ARF4 ARFGAP3 ARHGAP12 ARHGAP26 ARHGAP27 ARHGAP29 ARHGAP33 ARHGAP35 ARHGAP5 ARHGEF25 ARHGEF33 ARHGEF6 ARID1A ARID1B ARID2 ARID4B ARID5B ARL15 ARL6IP4 ARPP21 ARRDC3 ARVCF ASAP1 ASB11 ASB2 ASB5 ASCC3 ASH1L ASTN1 ASXL1 ASXL2 ATAD1 ATAD2 ATF7IP ATG14 ATG16L1 ATG5 ATM ATP11C ATP12A ATP1A2 ATP1A4 ATP4A ATP5F1B ATP6V0A4 ATP8B4 ATP9A ATP9B ATPSCKMT ATR ATRNL1 ATRX ATXN2 AVL9 AVPR1B AXIN1 B2M B3GALNT1 B3GALT2 B3GNT5 BABAM2 BAG6 BAMBI BAP1 BATF3 BAX BAZ2B BCL10 BCL2 BCL2L11 BCL7A BCL7C BCL9 BCLAF1 BCOR BCORL1 BEND5 BHLHE23 BICRA BIN2 BIRC6 BLMH BLTP3B BLZF1 BMERB1 BMF BMP5 BMPR2 BNC2 BORCS8-MEF2B BRAF BRCA1 BRCA2 BRCC3 BRD7 BRMS1 BRSK1 BRWD1 BRWD3 BTAF1 BTBD7 BTG3 BTN3A2 BZW2 C10orf88 C14orf93 C16orf86 C1QA C1orf53 C2CD5 C8orf33 C8orf34 CABYR CACHD1 CACNA1D CACNA1E CACNA1H CACNB2 CACNB4 CACNG3 CACUL1 CADPS CAMK1 CAMTA2 CAPN2 CAPN3 CAPN5 CAPRIN2 CAPSL CARM1 CARMIL2 CASC3 CASK CASP8 CAST CASZ1 CATSPERB CBFB CBLL1 CBLN3 CBLN4 CCAR1 CCAR2 CCBE1 CCDC120 CCDC15 CCDC171 CCDC18 CCDC30 CCDC38 CCDC39 CCDC60 CCDC88A CCDC92 CCDC9B CCL8 CCND3 CCNJ CCNQ CCPG1 CCT2 CD163 CD1A CD1D CD226 CD300A CD58 CD5L CD84 CDC25A CDC27 CDC50A CDC7 CDC73 CDCA4 CDCA7L CDH1 CDH10 CDH11 CDH12 CDH2 CDH24 CDH4 CDH7 CDK12 CDK17 CDKL3 CDKN1A CDKN1B CDKN2A CDKN2C CEACAM3 CEACAM5 CEBPA CEL CEP128 CEP135 CEP162 CEP290 CERK CERS3 CFAP20 CFAP36 CFAP418 CFAP47 CFAP70 CFHR4 CFI CHCHD4 CHD2 CHD3 CHD4 CHD8 CHD9 CHERP CHLSN CHPF2 CHRD CHRDL1 CHRNA4 CHRNB2 CHST11 CIC CIZ1 CKMT1A CLASP2 CLCN1 CLCN5 CLDN10 CLEC18C CLEC4C CLEC4M CLGN CLSPN CLYBL CMAS CMPK1 CMTR2 CNBD1 CNGA2 CNIH1 CNOT1 CNOT3 CNOT6 CNPY1 CNTLN CNTN5 CNTN6 COL11A1 COL12A1 COL14A1 COL1A2 COL21A1 COL22A1 COL3A1 COL4A1 COL4A2 COL5A1 COL5A2 COL8A2 COL9A1 COL9A2 COMMD4 COPB1 COPG2 COPS4 COQ9 CORO2B CPA6 CPB1 CPEB2 CPEB4 CPLX3 CPLX4 CPS1 CPSF6 CPXM2 CR1 CREBBP CRIM1 CRISPLD1 CSDE1 CSMD1 CSMD3 CSNK1E CSNK1G1 CSNK2A1 CTCF CTCFL CTDNEP1 CTH CTNNA1 CTNNB1 CTNND1 CTSF CTSK CUL1 CUL2 CUL3 CUX1 CXCL5 CXXC5 CXorf58 CYBRD1 CYLD CYP8B1 DAAM1 DACH1 DALRD3 DAO DAZAP1 DCC DCHS1 DCLK1 DCN DCT DCX DDO DDX3X DDX4 DDX5 DEFB113 DEFB114 DEFB115 DEFB123 DENND3 DENND4A DENND4C DENND6A DEPDC5 DGKI DHCR7 DHTKD1 DHX15 DHX36 DIAPH2 DICER1 DIP2C DIRAS2 DKK2 DLG1 DLG2 DMWD DMXL2 DNAH8 DNAJB13 DNAJB5 DNAJC1 DNAJC11 DNAJC24 DNER DNM1L DNMT3A DOCK11 DOCK6 DOK5 DOK6 DOP1A DPY19L4 DPYD DPYS DRC4 DRP2 DSPP DST DTX1 DUSP14 DUSP16 DYNC1I1 DYNC1LI2 DYRK1A DYRK2 E2F1 E2F5 E2F8 EBF2 EBPL EEF1A1 EEF1B2 EFNA4 EGFL6 EGFR EID3 EIF1AX EIF2AK3 EIF2S2 EIF3J EIF4ENIF1 EIF5A2 ELF1 ELF3 ELMO1 ELOA EME1 EMG1 EML3 EML4 EML5 ENAH ENO2 ENOX1 ENOX2 EOMES EP300 EPB41L4A EPG5 EPHA2 EPHA3 EPHA4 EPHA5 EPHA6 EPHA7 EPHB1 EPX ERAS ERBB2 ERBB3 ERBB4 ERBIN ERC2 ERCC3 ERO1B ERRFI1 ESRP1 ETV1 ETV3 ETV6 EXO5 EXOC1 EXOC3L2 EYA2 EYA4 EZH2 FAM135A FAM153A FAM180A FAM184A FAM222B FAM53C FAM8A1 FANCM FAS FAT1 FAT4 FBLN2 FBN2 FBXL17 FBXL19 FBXL3 FBXO22 FBXO34 FBXW11 FBXW7 FEZ2 FGB FGD6 FGFBP1 FGFR2 FGFR3 FHIP1B FHL3 FIBP FIP1L1 FLRT2 FLT3 FMNL3 FN1 FN3KRP FNBP1L FOSL2 FOXA1 FOXE3 FOXK1 FOXQ1 FREY1 FRMD7 FSIP2 FUBP1 FUBP3 FUNDC1 FUT3 FXR1 FZD6 G3BP2 GABRA1 GABRA2 GABRA3 GABRA4 GABRA5 GABRA6 GABRB1 GABRG1 GABRG2 GABRR2 GALNT17 GALNT7 GALR3 GAPVD1 GATA2 GATA3 GBE1 GBP5 GCC2 GDF11 GDPD3 GEN1 GFER GFI1B GGA2 GGCT GGNBP2 GGTLC1 GH2 GIGYF2 GJA1 GJB1 GJB3 GJC3 GK2 GLRA2 GLRA3 GLT8D1 GNA13 GNA15 GNAS GNB4 GNG2 GNG3 GNG4 GNPTAB GOLIM4 GOT2 GPATCH2 GPATCH8 GPC6 GPM6A GPR107 GPR137B GPR141 GPR174 GPR88 GPRASP1 GPS2 GPSM2 GRIA2 GRIA3 GRID1 GRID2 GRIK3 GRK3 GRM1 GRM5 GRPEL2 GRXCR1 GRXCR2 GSE1 GSK3B GSTO2 GTF2E1 GTF2I GTF3C6 GTPBP1 GUSB H2AC1 H2BC18 H3C2 HARS2 HAS2 HAUS6 HAUS8 HBEGF HBS1L HCRTR2 HDAC2 HDAC3 HDIP1 HECA HECTD1 HECW2 HEPACAM HEPACAM2 HERC1 HERC4 HESX1 HGF HHIP HIGD2A HK2 HLA-A HLA-B HLA-DRA HLA-DRB1 HLCS HLF HMBOX1 HMCN1 HNF1A HNRNPD HNRNPDL HNRNPUL2 HOOK3 HOXD9 HPCAL4 HPR HPRT1 HPS1 HPS3 HPSE2 HRAS HS3ST2 HS3ST5 HS3ST6 HS6ST1 HSP90AB1 HTR1E HTR3B HTRA3 IAH1 ID3 IDH1 IDH2 IFITM1 IFNA10 IFNGR1 IFNGR2 IFT172 IGF2BP1 IGFN1 IGSF1 IHO1 IK IKZF5 IL17B IL21 IL25 IL32 IL36G IL5RA ING1 ING5 INHBA INO80 INO80E INPP4A INPP4B INPPL1 INTS13 INTS4 INTS7 INTS8 IQCF2 IREB2 IRF2 IRF2BP1 IRF2BP2 IRF6 ISY1 ITFG1 ITFG2 ITIH5 ITK ITM2C ITPR2 ITSN1 IVNS1ABP IWS1 JAK1 JAKMIP2 JAM2 JMJD1C JOSD1 JUN KALRN KANSL1 KANSL1L KAT2B KAT6A KAT6B KAT8 KBTBD4 KBTBD7 KCMF1 KCNA10 KCND3 KCNIP2 KCNIP4 KCNJ5 KCNJ9 KCNMB2 KCNMB4 KCNN2 KCNQ2 KCNQ5 KCNS2 KCNT2 KCNV1 KCTD11 KCTD16 KDELR3 KDM3A KDM3B KDM5C KDM6A KEAP1 KHDC4 KHSRP KIF16B KIF1B KIF20B KIF23 KIF25 KIF5A KIRREL1 KIT KLF4 KLHDC8B KLHL14 KLHL17 KLHL4 KLHL5 KLHL8 KLK2 KLK6 KLK8 KLRC2 KLRG1 KMT2A KMT2B KMT2C KMT2D KMT2E KMT5B KPLCE KPNA1 KPNA4 KRAS KRT13 KRT15 KRT222 KRT84 KRTAP1-3 KRTAP12-4 KRTAP19-1 KRTAP19-2 KRTAP20-2 KRTAP4-11 KRTAP4-5 KRTAP4-6 KRTAP4-7 KRTAP5-5 KRTAP9-8 LACTB LAMA2 LAMTOR4 LANCL3 LARP1 LARP4B LARP7 LAT2 LCE2D LCE5A LCN2 LCP1 LCTL LDB1 LELP1 LEMD2 LETM2 LGALS3BP LHCGR LHFPL1 LIMCH1 LIN28B LIN9 LINGO2 LMBRD2 LNX2 LONRF2 LPA LPAR1 LPAR3 LPAR4 LRBA LRCH1 LRCH2 LRFN4 LRIG3 LRP12 LRP2 LRP6 LRPPRC LSM11 LUC7L2 LUC7L3 LUM LY6D LY96 LZTR1 MAGED1 MAGEE2 MAGI2 MALT1 MANEA MANSC1 MAP2K1 MAP2K4 MAP2K7 MAP3K1 MAP3K13 MAP3K4 MAP4K3 MAP4K4 MAP4K5 MAP7D1 MAP7D2 MAPK1 MAPK8 MAPK8IP2 MARCHF11 MARCHF8 MARCKSL1 MARCO MARF1 MARK2 MARK3 MAST2 MAX MAZ MB21D2 MBD1 MBD6 MBNL1 MBOAT2 MCM7 MCPH1 MCRS1 MCUR1 MDFIC MDGA1 MDGA2 MECOM MED1 MED12 MED23 MED6 MEDAG MEF2B MEF2C MEN1 METTL1 METTL14 METTL3 MFAP1 MFAP5 MFF MFGE8 MFRP MFSD8 MGA MGAT2 MGAT4C MGAT5 MGST1 MIB1 MICAL1 MICU3 MIPEP MKI67 MKRN1 MLANA MLEC MLF1 MLH1 MLLT10 MLLT11 MMAA MME MMP10 MOAP1 MORC4 MPZ MR1 MRPL24 MRPL32 MRPL49 MRPS31 MRS2 MRTFA MRTFB MS4A8 MSH2 MSH3 MSL3 MSX1 MT1G MTFR1L MTO1 MTOR MTRES1 MTX1 MUC20 MXRA8 MYB MYBL1 MYC MYCN MYD88 MYEF2 MYF5 MYF6 MYG1 MYH10 MYH2 MYH6 MYO1B MYO1D MYO1E MYO3A MYO6 MYOT NAA15 NAA25 NAALADL2 NALCN NAMPT NAPSA NAV3 NBPF1 NBPF10 NBPF9 NCAPH2 NCF1 NCOA2 NCOR1 NCOR2 NDFIP1 NDUFA8 NDUFA9 NDUFC2 NDUFS5 NECAB1 NEDD9 NEK9 NELL1 NELL2 NENF NETO1 NEUROD2 NEUROD6 NEXN NF1 NF2 NFASC NFATC4 NFE2 NFE2L2 NFE2L3 NFIA NFKB2 NICN1 NIPA2 NIPBL NIPSNAP2 NIT1 NKAIN4 NKX6-1 NLRC5 NMD3 NME5 NNMT NOL4 NOTCH1 NOTCH2 NOTCH3 NPM1 NR3C1 NR4A2 NR6A1 NRAP NRAS NRBP2 NRF1 NRG3 NRIP1 NRK NRP2 NRXN2 NSD1 NSFL1C NSG2 NSMCE1 NT5C3A NTN4 NTNG1 NTRK2 NUBP2 NUCKS1 NUDT1 NUDT15 NUDT19 NUF2 NUFIP1 NUP205 NUP98 NUTM2F OARD1 OBI1 OBSL1 OCIAD2 ODF1 ODF4 OLFM3 ONECUT1 OOEP OPRM1 OR2K2 OR2T35 OR4F5 OR4M2 OR52W1 OR5AC2 OR5I1 OR5M3 OR7C1 OR9A2 OSBPL6 OSTN OTUD7A OVOL2 OXCT2 OXR1 P2RY8 P3H3 PABPC3 PADI2 PAFAH1B2 PALM2AKAP2 PAN3 PANK3 PAPSS1 PAQR3 PARD3B PARP2 PAWR PAX1 PAX2 PAX3 PBRM1 PCBP1 PCBP2 PCBP4 PCCA PCDH18 PCDH19 PCDH7 PCMTD1 PCNX1 PDE10A PDE1B PDE3B PDE4C PDE6A PDE7B PDGFRA PDHA1 PDHA2 PDS5B PDYN PER1 PEX1 PEX2 PGAP2 PGM5 PGS1 PHACTR4 PHAF1 PHC3 PHEX PHF14 PHF20L1 PHF6 PHGDH PHIP PI3 PIGB PIGH PIK3CA PIK3CB PIK3R1 PIK3R3 PIK3R5 PIM2 PIP4P2 PKD2 PKN2 PKP4 PLA2G15 PLAAT1 PLCB3 PLCG1 PLCH2 PLCL1 PLEKHA6 PLEKHM3 PLK1 PLK2 PLN PLXNA2 PLXNA4 PNISR PNOC POFUT4 POGLUT1 POGZ POLA2 POLD3 POLDIP3 POLE POLE2 POLM POLR2A POLR2B POLR2C POSTN POTEG POU4F2 POU4F3 PPFIA2 PPFIA4 PPM1D PPM1E PPP1R12B PPP1R13B PPP1R1B PPP1R21 PPP1R3C PPP1R3D PPP1R9A PPP2CB PPP2R1A PPP2R3B PPP2R5C PPP3CC PPP4R1 PPP6C PPP6R1 PPT1 PPT2 PRAMEF11 PRB3 PRDM5 PRDX1 PRDX3 PREX2 PRIM1 PRKAG3 PRKAR1A PRKCD PRKCE PRKCI PRKRA PRMT2IP PRPF38B PRPF40A PRPF8 PRPH2 PRRC2C PRRX1 PRSS35 PSCA PSIP1 PSKH1 PSMA3 PSMA7 PSMC3IP PSMC4 PSMC5 PSMD6 PSPH PSTPIP1 PTCH1 PTEN PTER PTN PTPDC1 PTPN11 PTPN12 PTPN3 PTPRA PTPRF PTPRK PTPRM PTPRU PUM2 PURB PUS7 PXK PXMP2 PYCARD PYGO2 QSER1 QTRT2 R3HCC1L RAB13 RAB29 RAB3GAP1 RAB3IP RABL6 RAC1 RAD21 RAD9B RAF1 RALGAPA1 RALYL RANBP3L RAP1B RAPGEF6 RASA1 RASA2 RASAL2 RASGRF2 RASGRP3 RASSF7 RAVER1 RB1 RBBP6 RBBP7 RBFOX2 RBL2 RBM10 RBM15 RBM15B RBM26 RBM27 RBM39 RBM42 RBM46 RBM47 RBM5 RBMX RBPJL RC3H2 RCC1 RCOR1 RCOR2 RECK RECQL REG1A RELN RERE REXO2 RFX7 RGPD3 RGPD4 RGS12 RGS22 RGS7 RHBDL3 RHOA RHOXF2 RIC3 RIC8B RIDA RIMS1 RIMS2 RIMS3 RIT1 RMDN3 RNASEH2B RNF103 RNF111 RNF141 RNF148 RNF2 RNF217 RNF220 RNF43 RNF5 RNMT ROBO2 RPIA RPL18 RPL22 RPL39 RPL5 RPS6KA3 RPS6KB1 RPTN RRAD RRAS2 RSPO2 RSRC1 RSRC2 RTF1 RTF2 RTL6 RTN3 RTN4IP1 RTP1 RUFY2 RUNDC1 RUNX1 RUNX1T1 RXRB RXRG RYR2 S100A8 SAMD14 SAMD4A SAMHD1 SAMSN1 SAP30 SATB2 SAV1 SAXO2 SBNO1 SCAF1 SCAF11 SCAF4 SCAF8 SCCPDH SCHIP1 SCN10A SCN3A SCN5A SCRN3 SCUBE3 SDC4 SDHA SDK1 SEC22A SEC63 SECISBP2L SEL1L SELP SEMA3A SEMG2 SENP3 SENP6 SENP7 SENP8 SEPTIN14 SESTD1 SETD2 SETD4 SETDB1 SETDB2 SEZ6L SF1 SF3B1 SFMBT2 SFPQ SFRP4 SGCG SGMS2 SGSM1 SH3BGRL2 SH3GL3 SH3GLB2 SH3PXD2A SHANK1 SHB SHPRH SIAH2 SIK3 SIN3A SIPA1L1 SIX6 SKAP2 SLAMF1 SLBP SLC10A3 SLC12A2 SLC16A10 SLC23A2 SLC25A13 SLC25A51 SLC26A3 SLC26A7 SLC30A1 SLC30A9 SLC35B2 SLC35F1 SLC35G3 SLC49A4 SLC4A4 SLC4A7 SLC5A8 SLC6A14 SLC7A13 SLC8A1 SLC9A1 SLC9A9 SLK SLTM SMAD2 SMAD4 SMAD7 SMAP1 SMARCA1 SMARCA2 SMARCA4 SMARCB1 SMARCD2 SMC1A SMC4 SMG1 SMG8 SMO SMOC2 SMURF2 SNAP25 SNAP29 SNAP91 SNAPC1 SNRPN SNTG1 SOCS2 SOCS5 SORCS1 SORD SOS1 SOX17 SOX21 SOX5 SOX6 SOX9 SP3 SPACA3 SPAG11A SPAG4 SPARC SPATA17 SPATA6 SPATS2 SPCS1 SPDYE5 SPEN SPO11 SPOP SPPL3 SPRED1 SPRED2 SPSB2 SPTA1 SPTAN1 SPTY2D1 SRC SRL SRP19 SRP72 SRPX2 SRSF1 SRSF11 ST6GAL2 ST8SIA6 STAC STAG1 STAG2 STAT3 STAU2 STEAP1B STIL STIP1 STK11 STK16 STK32B STK38 STK4 STOML2 STRIP2 STX3 STX5 STX7 STXBP1 STXBP2 STXBP5 STXBP5L STXBP6 SUCNR1 SUFU SULT1C3 SULT1C4 SUPT16H SUPT6H SUZ12 SWAP70 SYCP2 SYNPO2L SYPL2 TAB3 TACR1 TAF1 TAF15 TAF1B TAF1L TAF3 TAF4 TAFA1 TAOK1 TBC1D10C TBC1D19 TBC1D3 TBKBP1 TBL1XR1 TBR1 TBX15 TBX18 TBX3 TCAF2 TCEA2 TCERG1 TCF12 TCF4 TCF7 TCF7L2 TCHP TEAD1 TECTB TEK TEKTL1 TENM4 TENT2 TENT5C TENT5D TES TESMIN TET2 TEX11 TEX26 TFAM TFDP2 TFG TGFA TGFBR2 TGIF1 THRA THRAP3 THUMPD3 TIGD4 TIGD7 TINAG TJP2 TKTL1 TKTL2 TLCD3B TLL1 TLL2 TLR9 TM2D3 TM9SF3 TMCO2 TMED10 TMEM106A TMEM11 TMEM117 TMEM121B TMEM131 TMEM151B TMEM165 TMEM267 TMEM38A TMEM63A TMEM70 TMPO TMPRSS4 TMTC2 TMTC3 TNFRSF10C TNFRSF18 TNFRSF19 TNFSF12 TNIK TNNI3K TNPO1 TNRC18 TNRC6A TNRC6B TOB1 TOGARAM1 TOP1 TOP2B TOR1A TOR1AIP1 TOX TP53 TP53BP1 TPK1 TPST2 TPX2 TRA2B TRAF3 TRAPPC8 TRDN TREH TRIM23 TRIM41 TRIM48 TRIM59 TRIM67 TRIM72 TRIO TRIP12 TRIP13 TRPC4 TRPC5 TRPC6 TRPM7 TRPS1 TRPV5 TSC2 TSC22D2 TSG101 TSGA10 TSPYL2 TTK TTPAL TTYH1 TUBA1B TUBB8 TUSC3 TWF2 TXNL1 TXNRD1 TYRP1 U2AF1 UBE2QL1 UBE2T UBL3 UBN2 UBQLN2 UBR5 UBXN2B UGP2 UGT2A2 UGT8 UNC13C UNCX UPF2 UPF3B USP15 USP25 USP26 USP28 USP29 USP32 USP6 USP9X UTP4 UTY UVRAG VAMP1 VANGL2 VAV1 VEGFB VHL VIM VPS13A VPS50 VSTM2A WAC WBP1 WBP4 WDR17 WDR33 WDR47 WDR7 WHR1 WIPF1 WIPI1 WNT1 WNT11 WNT16 WT1 WWC1 WWC2 WWP1 XKR6 XPOT XPR1 XYLT1 YBX2 YEATS4 YIPF4 YLPM1 YPEL2 YTHDC1 YWHAE ZBTB11 ZBTB18 ZBTB20 ZBTB24 ZBTB37 ZBTB44 ZBTB7A ZBTB7C ZC3H13 ZC3H18 ZDHHC13 ZEB1 ZFHX3 ZFHX4 ZFP14 ZFP2 ZFP36L1 ZFP36L2 ZFR ZFX ZFY ZFYVE9 ZIM3 ZKSCAN7 ZMAT1 ZMPSTE24 ZMYM2 ZMYM3 ZMYM4 ZMYM5 ZMYM6 ZNF101 ZNF117 ZNF12 ZNF136 ZNF142 ZNF146 ZNF160 ZNF180 ZNF181 ZNF208 ZNF222 ZNF225 ZNF234 ZNF263 ZNF266 ZNF292 ZNF302 ZNF318 ZNF319 ZNF32 ZNF326 ZNF333 ZNF367 ZNF395 ZNF442 ZNF451 ZNF454 ZNF471 ZNF479 ZNF485 ZNF488 ZNF492 ZNF521 ZNF528 ZNF559 ZNF561 ZNF563 ZNF568 ZNF583 ZNF600 ZNF608 ZNF654 ZNF658 ZNF665 ZNF676 ZNF678 ZNF687 ZNF697 ZNF717 ZNF732 ZNF750 ZNF76 ZNF763 ZNF768 ZNF774 ZNF780A ZNF799 ZNF823 ZNF836 ZNF844 ZNF845 ZNF878 ZNF91 ZNRF2 ZNRF3 ZPBP ZSWIM8
